Paper: PMC12696703
Gene lists read by software from the paper's tables and supplementary files (Rummagene). Names were converted to human gene symbols, whatever the organism studied; row order is not kept.

Column: Table_1.pdf-0-Unnamed_0
Genes (8): PTPRC, CR2, CD4, CD5, KLRD1, CD8A, CD14, CD34
